Source: Rummagene, which extracts columns of genes from supplementary tables. Genes are given as human symbols even where the study used another organism, and not in the table's order.

Genes (8): CAPN6, CTSS, CX3CR1, CXCL10, CXCL2, GPC3, LY86, RND1
Column: pcbi.1011858.s003.xlsx-Sheet1-Unnamed_3

Paper: PMC11309422
